Paper: PMC9022475
Gene lists read by software from the paper's tables and supplementary files (Rummagene). Names were converted to human gene symbols, whatever the organism studied; row order is not kept.

Column: Table_1.docx-0-id
Caption: SNPs. Among these, MYC had the most ERS target genes and TF binding sites (**Supplementary Table 1**)  TF intersection between ERS signature genes and regulatory regions  Click here for additional data file
Genes (17): SP1, NR3C1, MXI1, MAX, REST, GABPA, E2F4, YY1, ESR1, NFYA, ATF2, TFAP2C, NFIC, BHLHE40, USF1, MYC, ELK1
